Paper: PMC4933502
Source: Rummagene, which extracts columns of genes from supplementary tables. Genes are given as human symbols even where the study used another organism, and not in the table's order.

Column: v1.xml-Table_II-Name
Genes (5): ACTB FTL GNAS SH3BGRL3 TMSB4X

Column: v1.xml-Table_III-Unnamed_1
Genes (14): C10orf95 FBXL4 FTSJ3 GAMT NDUFAF4 NECTIN3 NPR3 PCYT2 PZP SERPINF1 SLC4A8 TAOK2 TMEM60 ZNF839

Column: v1.xml-Table_V-Unnamed_6
Genes (5): AFMID KCTD10 LY6G6C MIEF2 UBP1
